Source: Rummagene, which extracts columns of genes from supplementary tables. Genes are given as human symbols even where the study used another organism, and not in the table's order.

Genes (43): NT5C3B, P4HA3, RBP4, BST1, LIG1, AK8, NME5, SCARB1, GADL1, P3H3, UQCRHL, ITPK1, CMPK2, RBP1, STRA6, RBP2, GC, UGT2A3, KYAT3, SLC6A19, AKR1C3, GPX8, LRP2, DHTKD1, P3H2, TECR, P3H1, ABCG8, LIG4, NADK2, AK9, CD36, UGT2A1, NPC1L1, NT5C1A, AKR1B10, UGT2A2, ABCG5, SLC52A2, IDO2, LIG3, PGP, FOLR2
Column: 12859_2019_2825_MOESM9_ESM.docx-1-Gene_Symbol
Caption: metabolic pathways that were not included in either of the two reconstructions (Additional file **9**)  Supplementary Figures. (DOCX 13578 kb)

Paper: PMC6558917
